Source: Rummagene, which extracts columns of genes from supplementary tables. Genes are given as human symbols even where the study used another organism, and not in the table's order.

Genes (7): AIF1, APOE, CD163, CD68, CTSS, TREM2, TYROBP
Column: BPA-35-e70019-s002.docx-5-Protein_of_Interest

Genes (76): ANXA1, BCL2A1, BIRC3, C1QA, C1QB, C1QC, C3, C3AR1, CASP1, CASP4, CASP8, CCL2, CD14, CD163, CD68, CD74, CD84, CD86, CDKN1A, CP, CTSS, CYTIP, DAB2, DDB2, DOCK2, EMP1, FAS, FCER1G, FCGR1A, FCGR2B, FCGR3A, FOS, FPR1, GBP2, GPR183, HMOX1, IFI30, KCNK13, LAIR1, LILRB4, LMNB1, LYN, MAFB, MMP14, MS4A4A, MSR1, MYC, NOD1, OSMR, PDPN, PIK3CG, PILRA, PTPN6, PTPRC, RELB, S1PR3, SERPINA3, SERPINF1, SIGLEC8, SLAMF8, SLC2A5, SLCO2B1, SOCS3, SRGN, STEAP4, TGFBR1, TIMP1, TLR2, TNFRSF1A, TNFRSF1B, TNFSF13B, TREM2, TYROBP, VAV1, VIM, WAS
Column: BPA-35-e70019-s002.docx-6-Gene_Symbol

Genes (13): BCAS1, CABLES1, EGFR, KCNJ10, LFNG, MAP1LC3A, MOBP, MYORG, NWD1, PLA2G5, SLC6A1, TMEM100, TUBB3
Column: BPA-35-e70019-s002.docx-7-Gene_Symbol

Genes (61): AGT, AKT1, ANXA1, APOE, ATP6V0E1, BAD, BAX, BRD4, C1QA, C1QB, C1QC, C3, C4A, CALR, CD163, CD44, CD74, COTL1, CTSS, DAB2, EIF1, EMP1, F3, FABP5, FCER1G, FCGR3A, FYN, GRN, GSN, IFI30, ITGA7, ITGAV, JAM2, KMT2C, LAMP1, LAMP2, MAVS, MSN, MSR1, MVP, NFKBIA, PRDX1, PSMB8, RAB7A, RPL28, RPL29, RPS10, RPS2, RPS3, S100A10, SERPINA3, SLC1A3, SMC1A, SOD2, SPP1, SQSTM1, TIMP1, TNFRSF1A, TREM2, TYROBP, VIM
Column: BPA-35-e70019-s002.docx-8-Gene_Symbol

Genes (38): ADAMTS16, BLM, CCL7, CD6, CEACAM3, CLEC7A, CTSW, DLX2, DNMT3B, E2F1, FASLG, FCRLB, FEN1, GNLY, HDC, HRK, IRF6, ISLR2, KDM2B, LTA, MARCO, MMP12, PLD1, PTGER3, PTGS2, RAD51B, RELN, RTN4RL1, SFTPD, SH2D1A, SLC10A6, SLC17A6, SUV39H1, SUV39H2, TMEM100, TNFRSF17, TREM1, VCF1
Column: BPA-35-e70019-s002.docx-9-Gene_Symbol

Genes (23): CCNI, CDKN1C, CNP, CSF2RB, CYP27A1, EGFR, ERBB3, ESAM, FA2H, IKBKG, IQSEC1, ITGAV, KCNJ10, MOBP, NWD1, PACC1, PADI2, PRDX1, PRKCQ, RAC1, RNF8, SUPT7L, TUBB4A
Column: BPA-35-e70019-s002.docx-11-Official_Gene_Symbol

Genes (23): ATG5, BID, C1QA, C1QB, CAMK4, CD163, CD3D, CHEK2, CP, CXCL9, DNMT1, FANCC, IL2RG, KLRK1, MS4A1, NCAPH, NFKB1, NLGN2, S100A12, SERPINA3, SOX4, SPINT1, TNFRSF1A
Column: BPA-35-e70019-s002.docx-12-Official_Gene_Symbol

Genes (21): DNMT3B, EED, EOMES, ICAM2, IKBKE, IRAK2, KLRD1, LIG1, LOX, LRG1, MAP3K1, NCAPH, NOD1, PCNA, PPFIA4, SERPINF1, SIGLEC8, SLC2A5, TGM1, TMEM204, TNFRSF17
Column: BPA-35-e70019-s002.docx-13-Official_Gene_Symbol

Genes (17): BAD, CALR, CD44, FCGR3A, IFITM2, IKBKG, IRF3, LAIR1, MSH2, PRDX1, SQSTM1, TCIRG1, TNFRSF1B, TXNRD1, UNG, VAMP7, VIM
Column: BPA-35-e70019-s002.docx-14-Official_Gene_Symbol

Paper: PMC12488259
